Paper: PMC193633
Gene lists read by software from the paper's tables and supplementary files (Rummagene). Names were converted to human gene symbols, whatever the organism studied; row order is not kept.

Column: gb-2003-4-7-r46.nxml--Gene
Caption: A549 and U**1**  Top 30 genes showing higher expression in xenograft tumors over cultures for each cell line ranked by fold changeMT2ALSP1AQP1GARPBGNPDGFRBCOL5A2TNFSF7POM121L1ELNCOL1A1PTNDNM1COL1A2MFAP4TGFB3TNXBAEBP1S100A4DMDZNF9MRC1ENPP1FLJ10254HOXA10PTHLHOSF-2LTBP2IGFBP3GSNKRT17CEACAM5TM4SF3MUC1TFF1MSLNMUC5ACEFNA1TRIM29LAMB3SERPINB5TCN1LGALS4SERPINA1F3FOSCEACAM6CD44MAGP2MUC5BAGTR1CKMT1TXNIPIFERBB3TAGLNLAMA3ECM1NDRG1
Genes (53): AEBP1, AGTR1, AQP1, BGN, CD44, CD70, CEACAM5, CEACAM6, CNBP, COL1A1, COL1A2, COL5A2, DMD, DNM1, ECM1, EFNA1, ELN, ENPP1, ERBB3, F3, FOS, GSN, HOXA10, IGFBP3, KRT17, LAMA3, LAMB3, LGALS4, LSP1, LTBP2, MFAP4, MFAP5, MRC1, MSLN, MT2A, MUC1, MUC5AC, MUC5B, NDRG1, PDGFRB, PTHLH, PTN, S100A4, SERPINA1, SERPINB5, TAGLN, TCN1, TFF1, TGFB3, TNXB, TRIM29, TSPAN8, TXNIP

Column: gb-2003-4-7-r46-s5.xls-up_in_Tumor_P_01_FC_2-Official_Symbol
Caption: lineage of all six cell culture profiles, as an Excel spreadsheet (Additional data file **5**)  Additional data file 5The values used in the classifications of cell culture lineage using xenograft tumor profiles, together with the classification results, which correctly predicted the lineage of all six cell culture profiles  Click here for additional data file
Genes (219): ABLIM1, ACTC1, ADD3, ADM, AEBP1, AGER, AGTR1, AK3, AKAP13, AKR1A1, ALDH2, ALOX5, ALPL, ANXA6, APLP2, AQP1, ARID3A, ASS1, BGN, C1R, C4BPA, CA7, CA9, CACNA1E, CAMP, CAPG, CAPZB, CASR, CD44, CD70, CD81, CDH1, CDH17, CDK10, CDK13, CDK2AP1, CEACAM5, CEACAM6, CFB, CFD, CGA, CHD4, CHRNA2, CHRNB3, CIB1, CNBP, COL11A1, COL14A1, COL17A1, COL1A1, COL1A2, COL4A2, COL4A5, COL5A2, COL6A2, COL6A3, CREB3L1, CRIP2, CRYAB, CSF2RA, CST3, DDR1, DHRS2, DMD, DNM1, DOC2A, DRD3, DSC2, DSP, DYRK2, ECM1, ELN, ENPP1, EPCAM, ERBB3, F3, F5, FCGR3B, FGB, FGFR3, FGG, FOS, FUT4, FYN, GOLIM4, GPC1, GPX1, GPX3, GRB10, GRIK5, GRM8, GSN, GUCY1A2, HLA-A, HLA-B, HLA-DRB1, HLA-E, HLF, HOXA10, HOXB5, HOXB6, IFIT3, IFITM2, IGFBP3, IGFBP7, IL1R2, IL32, IL4R, INPP1, IRF9, ISG20, ITGA8, ITGB4, JUN, JUNB, KCNJ4, KLF4, KMT2A, KRT17, LAMA3, LAMB3, LGALS3, LGALS4, LGALS9, LIFR, LIMK2, LMNA, LSP1, LTBP2, LTC4S, MARK3, MC5R, METAP2, MFAP2, MFAP4, MFAP5, MGP, MMP2, MRC1, MSLN, MT1H, MT2A, MUC1, MUC5AC, MUC5B, MXI1, NBL1, NCOR2, NDRG1, NFKB2, NOVA1, NPC2, NR4A3, OAS1, PDE1C, PDGFRB, PKD1, PLAUR, PLD3, POLR2A, PPIB, PPP2R2A, PRMT2, PRSS3, PTGER3, PTHLH, PTN, PTPRS, PXDN, PYCR1, PYGB, RARRES1, RASSF7, RBMS1, RGS3, RHOB, ROR1, S100A2, S100A4, S100P, SDC4, SELENOW, SEMA3B, SEMA4D, SERPINA1, SERPINA3, SERPINB5, SERPINF1, SERPINH1, SFN, SLC18A3, SLC6A8, SLPI, SMG1, SORL1, SPARC, ST3GAL1, STX1A, SUSD6, TAGLN, TALDO1, TCF4, TCN1, TEP1, TFF1, TGFB3, TNC, TNXB, TRIM22, TRIM29, TSPAN8, TXNIP, VCAM1, VCAN, XAF1, ZFP36, ZFP36L2, ZIC1, ZYX

Column: gb-2003-4-7-r46-s5.xls-Extracellular_Matrix_Proteins-Official_Symbol
Genes (28): BGN, C1R, COL11A1, COL1A2, COL4A2, COL4A5, COL6A2, COL6A3, DDR1, DSC2, DSP, ECM1, ELN, ENPP1, GPX1, LAMA3, LAMB3, MFAP2, MFAP5, MGP, MMP2, MT1H, SDC4, SERPINF1, SERPINH1, SPARC, STX1A, VCAN

Column: gb-2003-4-7-r46-s5.xls-Cell_Adhesion-Official_Symbol
Genes (45): AEBP1, APLP2, CA7, CD44, CD81, CFD, COL17A1, COL4A2, COL6A3, CRIP2, CSF2RA, DSC2, EFNA1, ERBB3, FUT4, GRB10, HLA-E, IL32, KLF4, LAMA3, LAMB3, LGALS3, LSP1, MFAP2, MMP2, MT1H, MXI1, PLAUR, PPIB, PTPRS, RASSF7, RGS3, RHOB, S100A4, SEMA3B, SERPINB5, SERPINH1, SFN, SLC6A8, STX1A, TGFB3, TNXB, TSPAN8, VCAM1, VCAN

Column: gb-2003-4-7-r46-s5.xls-Cell_Differentiation-Official_Symbol
Genes (92): ABLIM1, AEBP1, AKAP13, ALPL, ANXA6, APLP2, C1R, CA9, CD70, CD81, CDH1, CDK10, CDK2AP1, CEACAM5, CIB1, CNBP, COL11A1, COL17A1, COL1A1, CRIP2, CSF2RA, DSC2, DSP, ECM1, EFNA1, ELN, ENPP1, ERBB3, FCGR3B, FUT4, GRB10, GRIK5, HLA-E, HLF, HOXA10, HOXB5, HOXB6, IFIT3, IGFBP3, IL4R, IRF9, ISG20, JUNB, KLF4, KMT2A, KRT17, LGALS3, LGALS4, LIFR, LIMK2, LSP1, METAP2, MFAP2, MGP, MMP2, MUC5AC, MUC5B, MXI1, NCOR2, NFKB2, NPC2, PLAUR, PPIB, PTHLH, PTN, PTPRS, RASSF7, RHOB, ROR1, S100A2, S100P, SEMA3B, SEMA4D, SERPINA1, SERPINF1, SERPINH1, SFN, SLC18A3, SLC6A8, SORL1, SPARC, STX1A, TAGLN, TALDO1, TCF4, TFF1, TGFB3, TSPAN8, TXNIP, VCAM1, VCAN, ZIC1

Column: gb-2003-4-7-r46-s3.xls-Terms_with_Genes_up_t_U118-Gene
Caption: 2; the search results for significantly enriched classes for GO annotation (Additional data file **3**)  Additional data file 3The search results for significantly enriched classes for GO annotation for genes found to significantly differ between tumors and cell cultures for a given cell line  Click here for additional data file
Genes (80): ACTC1, AEBP1, AGER, AKR1A1, ALPL, ANXA6, AQP1, BGN, C1R, CA7, CACNA1E, CASR, CD70, CDK13, CDK2AP1, CGA, CHRNA2, CHRNB3, COL11A1, COL1A1, COL1A2, COL4A2, COL4A5, COL5A2, COL6A2, COL6A3, CRIP2, CRYAB, CSF2RA, DHRS2, DMD, DNM1, DRD3, ELN, ENPP1, FCGR3B, FGFR3, GHR, GRM8, GSN, GUCY1A2, HLA-B, HLF, HOXA10, HOXB6, IGFBP3, ITGA8, KMT2A, LIFR, LMNA, LSP1, LTBP2, MC5R, MFAP2, MFAP4, MGP, MRC1, MT2A, NFKB2, NOVA1, NR4A3, PDE1C, PDGFRB, PKD1, PRMT2, PTGER3, PTHLH, PTN, RGS3, ROR1, S100A4, SERPINH1, SORL1, SPARC, TGFB3, TNC, TRIM22, VCAM1, VCAN, ZIC1

Column: gb-2003-4-7-r46-s3.xls-up_t_U118-ACTC; gb-2003-4-7-r46-s4.xls-up_t_U118-ACTC
Genes (104): AEBP1, AGER, AKR1A1, ALPL, ANXA6, APLP2, AQP1, BGN, C1R, CA7, CACNA1E, CAMP, CASR, CD70, CD81, CDK13, CDK2AP1, CGA, CHRNA2, CHRNB3, CNBP, COL11A1, COL14A1, COL1A1, COL1A2, COL4A2, COL4A5, COL5A2, COL6A2, COL6A3, CRIP2, CRYAB, CSF2RA, DHRS2, DMD, DNM1, DRD3, ELN, ENPP1, FCGR3B, FGFR3, FUT4, GHR, GOLIM4, GPC1, GRIK5, GRM8, GSN, GUCY1A2, HLA-A, HLA-B, HLF, HOXA10, HOXB6, IFITM2, IGFBP3, ITGA8, KCNJ4, KMT2A, LIFR, LMNA, LSP1, LTBP2, LTC4S, MC5R, METAP2, MFAP2, MFAP4, MGP, MRC1, MT2A, NBL1, NFKB2, NOVA1, NPC2, NR4A3, PDE1C, PDGFRB, PKD1, PLD3, PPIB, PRMT2, PTGER3, PTHLH, PTN, PTPRS, PYCR1, RGS3, ROR1, S100A4, SELENOW, SERPINH1, SLC18A3, SORL1, SPARC, TCF4, TGFB3, TNC, TNXB, TRIM22, VCAM1, VCAN, XAF1, ZIC1

Column: gb-2003-4-7-r46-s3.xls-Terms_with_Genes_up_c_U118-Gene
Genes (203): ABHD2, ACO1, ACO2, ACSL1, ADM, AKR1B1, AMD1, AOX1, ARNT, ATP2B1, ATP5MC3, ATP5PO, ATP6V0C, ATP6V1A, ATP6V1B2, ATP6V1C1, ATR, AXL, B4GALNT1, BMPR1A, BYSL, CARS1, CCNA2, CCNB1, CCND3, CCT2, CDC27, CDK16, CDK4, CDK5R1, CEBPB, CHAF1A, CKS1B, CKS2, CLN3, CLTA, CNBP, COX4I1, COX5A, CTSL, CYC1, DCTN6, DDR1, DHCR24, DNAJC7, DNM1L, DTYMK, DUSP5, DUSP6, DYRK2, ELF4, ELOC, ENPP2, EPHA2, EXOSC9, FEN1, FKBP1A, FOSL1, FOXC2, FOXF2, FOXM1, GABRB1, GALE, GCHFR, GGH, GK, GLI1, GLIPR1, GLO1, GNG11, GOT2, GRK5, GTF2H1, GYPC, H2AX, HGF, HINT1, HK1, HMOX1, HOXD9, HPCAL1, HSD17B10, IDH1, IFI30, IFRD1, IGFBP4, IP6K2, ITGA2, ITPR1, KCNMA1, KIF22, KIT, KLF4, KMT2A, KPNA2, LDHB, LDLR, LIF, LMAN2, LRP8, LSS, LTA4H, MAPK14, MAPK9, MCM2, MCM3, MCM4, MCM7, ME2, MELK, METAP1, MGLL, MIPEP, MMP1, MNAT1, MPI, MRPL3, MT1E, MTHFD1, MTHFD2, MTIF2, NAPA, NARS1, NCBP2, NDUFA9, NMI, NPC1, NR3C1, ODC1, PAFAH1B2, PAICS, PC, PDHA1, PDXK, PFKM, PFKP, PIK3R4, PITPNB, PLA2G4A, PLAU, PLAUR, POLR2I, PPP1R7, PRIM1, PRKAA1, PRPSAP1, PSMC6, PTS, QDPR, RAD54L, RAE1, RAN, RFC4, RIT1, RND3, RORB, RRAS2, RRS1, RTCA, SC5D, SCG5, SDHA, SERPINB2, SHMT1, SLC1A5, SLC20A1, SLC25A1, SLC25A11, SLC25A5, SLC35A2, SNRPB, SNRPC, SNRPF, SNRPG, SOD2, SRP19, SRPK1, SRSF9, SSTR5, ST3GAL1, STAM, STC1, STK25, STX3, SUCLG1, TCP1, TFAM, TFCP2, TFPI2, TFRC, THBD, TKT, TOP2A, TSFM, TXN, UBE2G1, UBE2L3, UBE2M, UGCG, VEGFA, VRK1, ZNF148, ZNF274

Column: gb-2003-4-7-r46-s3.xls-up_c_U118-ABHD2; gb-2003-4-7-r46-s4.xls-up_c_U118-ABHD2
Genes (244): ACO1, ACO2, ACSL1, ADM, AKR1B1, AMD1, AOX1, ARNT, ATP2B1, ATP5MC3, ATP5PO, ATP6V0C, ATP6V1A, ATP6V1B2, ATP6V1C1, ATR, AXL, B4GALNT1, BCL2L2, BIRC2, BMPR1A, BNIP3, BYSL, CARS1, CCNA2, CCNB1, CCND3, CCT2, CDC27, CDK16, CDK4, CDK5R1, CEBPB, CHAF1A, CKS1B, CKS2, CLN3, CLTA, CNBP, COX4I1, COX5A, CSTB, CTSL, CYC1, DCTN6, DDR1, DHCR24, DLAT, DLGAP5, DNAJC7, DNM1L, DTYMK, DUSP5, DUSP6, DYRK2, ELF4, ELOC, ENPP2, EPHA2, EXOSC9, FADD, FEN1, FHL2, FKBP1A, FOSL1, FOXC2, FOXF2, FOXM1, FST, GABRB1, GALE, GBA1, GCHFR, GGH, GK, GLI1, GLIPR1, GLO1, GNG11, GNL2, GOT2, GRK5, GSTO1, GTF2H1, GYPC, H2AX, HGF, HINT1, HK1, HMOX1, HOXD9, HPCAL1, HSD17B10, HSPA4, IDH1, IFI30, IFRD1, IGFBP4, IP6K2, ITGA2, ITGA7, ITPR1, KCNMA1, KIF22, KIT, KLF4, KMT2A, KPNA2, LDHB, LDLR, LGALS8, LIF, LMAN2, LRP8, LSS, LTA4H, MAPK14, MAPK9, MCM2, MCM3, MCM4, MCM7, ME2, MELK, METAP1, MGLL, MIPEP, MMP1, MNAT1, MPI, MRPL3, MRPS27, MT1E, MTHFD1, MTHFD2, MTIF2, MYL6, NAP1L4, NAPA, NARS1, NCBP2, NDUFA9, NMI, NPC1, NR3C1, NUP205, ODC1, PAFAH1B2, PAICS, PC, PDHA1, PDXK, PFKM, PFKP, PHLDA1, PHLDA2, PIK3R4, PITPNB, PLA2G4A, PLAU, PLAUR, PML, POLR2I, PPP1R7, PPP4R1, PRIM1, PRKAA1, PRPSAP1, PSIP1, PSMC6, PSMD14, PTGER2, PTS, PTX3, PUM3, QDPR, RAB21, RAD54L, RAE1, RAN, RCAN2, RFC4, RIT1, RND3, RORB, RRAS2, RRS1, RSU1, RTCA, SC5D, SCG5, SDHA, SERPINB2, SERPINB8, SERTAD2, SHMT1, SHROOM2, SLC1A5, SLC20A1, SLC25A1, SLC25A11, SLC25A5, SLC35A2, SNRPB, SNRPC, SNRPF, SNRPG, SOD2, SPINT2, SQSTM1, SRP19, SRPK1, SRSF9, SSTR5, ST3GAL1, STAM, STC1, STK25, STX3, SUCLG1, TCP1, TFAM, TFCP2, TFPI2, TFRC, TGOLN2, THBD, TKT, TM4SF1, TOP2A, TSFM, TUBA4A, TXN, UBE2G1, UBE2L3, UBE2M, UGCG, VASP, VEGFA, VRK1, VSNL1, WAPL, ZNF148, ZNF274

Column: gb-2003-4-7-r46-s3.xls-Terms_with_Genes_up_t_A549-Gene
Genes (86): ABLIM1, ADD3, AK3, AKAP13, ALDH2, ALOX5, ANG, ANXA8, C4BPA, CA9, CAPG, CAPZB, CD44, CDH1, CDH17, CDK10, CEACAM5, CFB, CFD, CHD4, CIB1, COL17A1, COL1A1, DDR1, DSC2, DSP, EFNA1, EPCAM, F3, F5, FGB, FGG, FOS, FYN, GPX1, GPX3, GSN, HLA-DRB1, HLA-E, IFIT3, IFITM2, IGFBP3, IGFBP7, IL1R2, IL4R, IRF9, ITGB4, JUNB, KLF4, KRT17, LAMA3, LAMB3, LGALS3, LGALS4, LGALS9, MMP2, MT1H, MUC1, MUC5B, MXI1, NCOR2, NDRG1, OAS1, PLAUR, POLR2A, PYGB, RARRES1, S100A2, S100P, SDC4, SELENOW, SEMA4D, SERPINA1, SERPINA3, SERPINB5, SERPINF1, SFN, SLPI, TAGLN, TCN1, TEP1, TFF1, TSPAN8, VCAN, ZFP36, ZYX

Column: gb-2003-4-7-r46-s3.xls-up_t_A549-ABLIM1; gb-2003-4-7-r46-s4.xls-up_t_A549-ABLIM1
Genes (125): ADD3, ADM, AGTR1, AK3, AKAP13, ALDH2, ALOX5, ANG, ANXA8, ARID3A, ASS1, C4BPA, CA9, CAPG, CAPZB, CD44, CDH1, CDH17, CDK10, CEACAM5, CEACAM6, CFB, CFD, CHD4, CIB1, COL17A1, COL1A1, CREB3L1, CST3, DDR1, DOC2A, DSC2, DSP, DYRK2, ECM1, EFNA1, EPCAM, ERBB3, F3, F5, FGB, FGG, FOS, FYN, GPX1, GPX3, GRB10, GSN, HLA-A, HLA-DRB1, HLA-E, HOXB5, IFIT3, IFITM2, IGFBP3, IGFBP7, IL1R2, IL32, IL4R, INPP1, IRF9, ISG20, ITGB4, JUN, JUNB, KLF4, KRT17, LAMA3, LAMB3, LGALS3, LGALS4, LGALS9, LIMK2, MARK3, METAP2, MFAP5, MMP2, MSLN, MT1H, MUC1, MUC5AC, MUC5B, MXI1, NCOR2, NDRG1, OAS1, PLAUR, POLR2A, PPP2R2A, PRSS3, PXDN, PYGB, RARRES1, RASSF7, RBMS1, RHOB, S100A2, S100P, SDC4, SELENOW, SEMA3B, SEMA4D, SERPINA1, SERPINA3, SERPINB5, SERPINF1, SFN, SLC6A8, SLPI, SMG1, ST3GAL1, STX1A, SUSD6, TAGLN, TALDO1, TCN1, TEP1, TFF1, TRIM29, TSPAN8, TXNIP, VCAN, ZFP36, ZFP36L2, ZYX

Column: gb-2003-4-7-r46-s3.xls-Terms_with_Genes_up_c_A549-Gene
Genes (153): ACAT2, ADA, ADSL, AHCY, AKR1B1, ALAS1, ARHGAP35, ASNS, ATP5MC1, ATP5PB, ATP6V0B, ATP6V1C1, BIRC5, BLM, CAT, CCNB1, CCND3, CCNG1, CCT3, CCT5, CCT7, CCT8, CD70, CDC123, CDC20, CDC6, CDKN3, CIITA, CKS1B, CKS2, COMT, CSE1L, CTPS1, CTSL, DDX10, DPYSL2, DTYMK, EEF1A2, EIF2S1, ESPL1, ETF1, EXOSC9, FABP5, FDFT1, FDPS, FDXR, FEN1, FGFR1, FH, FOXM1, G6PD, GCSH, GLO1, GM2A, GMPS, GNAI1, GNG11, GOT1, GSS, GTF2H2, HARS1, HEXB, HIF1A, HLCS, HMGCR, HMOX1, HOXD4, HRAS, HSD17B10, HSD17B4, HSPA8, HSPE1, HSPH1, IARS1, IDI1, IFI30, IPO5, KIF2C, KPNA2, LIPA, LSS, MCM2, MCM3, MCM7, MKI67, MRPL12, MRPL19, MSMO1, MTHFD1, NAAA, NASP, NME1, NPC1, NRAS, NT5C2, NTHL1, NUDT1, NUP98, PAICS, PCBD1, PCCB, PCNA, PDXK, PGD, PHB1, PIK3R4, POLD2, POLR2G, POR, PPID, PPT1, PRIM2, PRKDC, PRPS2, PTS, RAB32, RANBP1, RARB, RFC3, RFX5, RHOQ, RPA3, RRM1, SC5D, SCD, SDHB, SFPQ, SHMT1, SIX1, SLBP, SMARCB1, SMS, SPR, SQLE, SRSF3, SSRP1, SUCLG1, TBCE, TCP1, TEAD1, TFRC, TK1, TKT, TNFSF9, TOP2A, TPMT, TPP2, TRIP13, TUBG1, TYMS, TYRO3, UBE2C, YARS1

Column: gb-2003-4-7-r46-s3.xls-up_c_A549-ACAT2; gb-2003-4-7-r46-s4.xls-up_c_A549-ACAT2
Genes (213): ADA, ADD2, ADGRE1, ADORA2B, ADSL, AHCY, AIMP2, AKR1B1, ALAS1, ANXA2, ANXA6, ARHGAP35, ASNS, ATP5MC1, ATP5PB, ATP6V0B, ATP6V1C1, ATXN10, BET1, BIRC5, BLM, BYSL, C1QBP, CAT, CCNB1, CCND3, CCNG1, CCT3, CCT5, CCT7, CCT8, CD70, CDC123, CDC20, CDC6, CDKN3, CENPA, CIITA, CKS1B, CKS2, CLP1, CNTN1, COL4A6, COMP, COMT, CSE1L, CTPS1, CTSL, DBI, DDX10, DHFR, DLGAP5, DPYSL2, DRD2, DTYMK, EEF1A2, EIF2S1, EMC1, ESPL1, ETF1, EXOSC9, FABP5, FAM168A, FDFT1, FDPS, FDXR, FEN1, FGFR1, FH, FHL1, FOXM1, G6PD, GCSH, GDF15, GLO1, GM2A, GMPS, GNAI1, GNG11, GOT1, GSS, GTF2H2, H2AX, H4C3, HARS1, HEXB, HIF1A, HLCS, HMGCR, HMOX1, HOXD4, HRAS, HSD17B10, HSD17B4, HSPA4, HSPA8, HSPE1, HSPH1, IARS1, IDI1, IFI30, INA, INPP4A, IPO5, ITGB5, KIF2C, KPNA2, LIPA, LRPPRC, LSS, MCM2, MCM3, MCM7, MKI67, MMD, MRPL12, MRPL19, MRPL49, MRPS21, MSMO1, MTHFD1, MYL6B, NAAA, NASP, NELFE, NME1, NPC1, NRAS, NRG1, NT5C2, NTHL1, NTS, NUDT1, NUP98, PAICS, PCBD1, PCCB, PCLAF, PCNA, PDCD2, PDXK, PGD, PHB1, PIK3R4, PIR, POLD2, POLR2G, POR, PPID, PPT1, PRIM2, PRKDC, PROCR, PRPS2, PSMD14, PTS, RAB32, RABEPK, RANBP1, RANGAP1, RARB, RBMX, RFC3, RFX5, RHOQ, RPA3, RRAGB, RRM1, RSU1, SC5D, SCD, SDHB, SERPINB8, SFPQ, SH3GLB2, SHMT1, SIGMAR1, SIX1, SLBP, SLC1A4, SLC25A11, SLC25A13, SMARCB1, SMS, SPR, SQLE, SRSF3, SSRP1, STIP1, SUCLG1, TACC1, TBCE, TCP1, TEAD1, TFPI2, TFRC, TIMM17A, TK1, TKT, TMEM97, TMPO, TNFSF9, TOP2A, TPMT, TPP2, TRAP1, TRIP13, TUBA1A, TUBG1, TYMS, TYRO3, UBE2C, YARS1

Column: gb-2003-4-7-r46-s3.xls-gene_pop-Unnamed_3; gb-2003-4-7-r46-s4.xls-gene_pop-Unnamed_4
Genes (37): CCR2, CCR6, CD40LG, CXCL8, CXCR4, DDR1, DMD, FGF1, FGFR2, FOXM1, HSPA9, ILF3, LMNA, MAPK1, MAPK14, MAPT, MED1, MSMB, NR5A2, ODF1, PITX2, POLR2A, PPBP, PTBP1, PTP4A2, PTPN11, PTPRA, PTPRU, RHD, S100A10, S100A8, S100A9, SELL, SMARCB1, TNFRSF1A, TNFRSF1B, TNFRSF25

Column: gb-2003-4-7-r46-s3.xls-gene_pop-Unnamed_4; gb-2003-4-7-r46-s4.xls-gene_pop-Unnamed_5
Genes (19): AKAP13, ARHGEF7, CCL15, CCR6, CD40LG, CDKN2A, DDR1, DMD, FGFR2, FOXM1, MAPK1, MAPK14, NR5A2, PITX2, PPBP, PTP4A2, PTPRU, RHD, TNFRSF1A

Column: gb-2003-4-7-r46-s3.xls-gene_pop-Unnamed_5; gb-2003-4-7-r46-s4.xls-gene_pop-Unnamed_6
Genes (9): CCL15, CSF2RA, CXCL8, MAPK1, PITX2, PTPRU, S100A9, SELL, TNFRSF1A

Column: gb-2003-4-7-r46-s3.xls-gene_pop-Unnamed_6; gb-2003-4-7-r46-s4.xls-gene_pop-Unnamed_7
Genes (5): CXCL8, PITX2, PPBP, RHD, TNFRSF1A

Column: gb-2003-4-7-r46-s4.xls-Terms_with_Genes_up_c_U118_A549-Gene
Caption: annotation (Additional data file 3) and for MeSH term literature associations (Additional data file **4**)  Additional data file 4The search results for significantly enriched classes for MeSH term literature associations for genes found to significantly differ between tumors and cell cultures for a given cell line  Click here for additional data file
Genes (82): ASNS, ATP2B1, BNIP3, CCNB1, CCND3, CCT3, CCT5, CDC123, CDC20, CDC6, CKS2, CLN3, COPS8, DTYMK, EIF2S1, EMP2, ETF1, FEN1, FOXM1, GET3, GGH, GSPT1, GYG1, H2AX, H2AZ1, HEXB, HLA-DMB, HPRT1, HRAS, HSPE1, IFI30, ILF3, IPO5, KPNA2, LRPPRC, LSS, MAPKAPK3, MCM2, MCM3, MCM4, MCM7, MRPL12, MSH2, MTHFD1, NAPA, NARS1, NEDD4, NELFE, NINJ1, NRGN, NTHL1, PDCD2, PDXK, PIK3R4, PPAT, PPP1R7, PRIM1, PRIM2, PSIP1, PSMC2, PSMD14, RANGAP1, RBMX, RFC3, RFC4, RRAS2, RRM1, RSU1, SC5D, SHMT1, SNRPD3, SRSF3, SUMO1, TCP1, TFAM, TKT, TOP2A, TUBG1, TYRO3, UBE2C, UBE2G1, USP14

Column: gb-2003-4-7-r46-s4.xls-up_c_U118_A549-ADE2H1
Genes (141): ACSL1, ADORA2B, AKR1B1, ASNS, ATP2B1, ATP6V1B2, B4GALNT1, BNIP3, BYSL, CBX3, CCNA2, CCNB1, CCND3, CCNF, CCT3, CCT5, CCT8, CDC123, CDC20, CDC6, CENPA, CKS1B, CKS2, CLN3, COPS8, CTPS1, CTSL, DBI, DHCR24, DTYMK, EIF2S1, EMP2, ETF1, EXOSC9, FEN1, FOXM1, GCLM, GET3, GGH, GLO1, GNG11, GSPT1, GYG1, H2AX, H2AZ1, H4C3, HEXB, HLA-DMB, HMOX1, HPRT1, HRAS, HSD17B10, HSPA4, HSPE1, HSPH1, IARS1, IFI30, ILF3, IPO5, KIF22, KIF2C, KPNA2, KRR1, LDLR, LPIN1, LRPPRC, LSS, LY6E, MAPKAPK3, MCM2, MCM3, MCM4, MCM7, MIPEP, MRPL12, MRPS27, MRPS31, MSH2, MSMO1, MTHFD1, NAPA, NARS1, NDUFA9, NDUFV1, NEDD4, NELFE, NINJ1, NPC1, NRGN, NTHL1, PCLAF, PDCD2, PDXK, PFKM, PIK3R4, PPAT, PPP1R7, PPT1, PRIM1, PRIM2, PSIP1, PSMC2, PSMD14, PTGES3, PTS, RANGAP1, RBMX, RFC3, RFC4, RIDA, RRAS2, RRM1, RRS1, RSU1, SC5D, SEC23B, SHMT1, SLBP, SLC1A4, SLC25A11, SNRPC, SNRPD3, SRSF3, SSRP1, STIP1, SUCLG1, SUMO1, TCP1, TFAM, TFPI2, TFRC, TKT, TMPO, TOP2A, TUBG1, TYRO3, UBE2C, UBE2G1, UPP1, USP14, YARS1

Column: gb-2003-4-7-r46-s4.xls-Terms_with_Genes_up_c_U118-Gene
Genes (189): ACO1, ACO2, ADM, AKR1B1, AMD1, AOX1, ARNT, ATP2B1, ATP5MC3, ATP5PO, ATP6V0C, ATP6V1A, ATP6V1B2, ATP6V1C1, ATR, AXL, B4GALNT1, BCL2L2, BIRC2, BMPR1A, BNIP3, CCNB1, CCND3, CCT2, CDC27, CDK16, CDK4, CDK5R1, CEBPB, CHAF1A, CKS1B, CKS2, CLN3, CLTA, CNBP, COX4I1, CSTB, CYC1, DCTN6, DDR1, DLAT, DLGAP5, DNAJC7, DNM1L, DTYMK, DUSP5, DUSP6, DYRK2, ELF4, ELOC, ENPP2, EPHA2, FADD, FEN1, FHL2, FKBP1A, FOSL1, FOXC2, FOXF2, FOXM1, FST, GALE, GBA1, GCHFR, GGH, GK, GLI1, GLO1, GOT2, GRK5, GTF2H1, GYPC, H2AX, HGF, HK1, HMOX1, HOXD9, HPCAL1, HSD17B10, IDH1, IFI30, IFRD1, IP6K2, ITGA2, ITGA7, ITPR1, KLF4, KMT2A, KPNA2, LDHB, LDLR, LGALS8, LIF, LRP8, LSS, MAPK9, MCM2, MCM3, MCM4, MCM7, ME2, MELK, MGLL, MMP1, MNAT1, MRPL3, MTHFD2, MTIF2, MYL6, NAP1L4, NAPA, NARS1, NCBP2, NMI, NPC1, NR3C1, ODC1, PDHA1, PDXK, PFKP, PHLDA1, PIK3R4, PLA2G4A, PLAUR, PML, POLR2I, PPP1R7, PPP4R1, PRIM1, PRPSAP1, PSIP1, PSMC6, PSMD14, PTGER2, PTX3, QDPR, RAD54L, RAE1, RCAN2, RFC4, RIT1, RND3, RORB, RRAS2, RRS1, RSU1, SC5D, SDHA, SERPINB8, SERTAD2, SHMT1, SHROOM2, SLC1A5, SLC20A1, SLC25A1, SLC25A11, SLC25A5, SLC35A2, SNRPF, SNRPG, SOD2, SPINT2, SQSTM1, SRP19, SRPK1, SRSF9, ST3GAL1, STAM, STC1, STK25, TCP1, TFAM, TFCP2, TFPI2, TGOLN2, THBD, TKT, TOP2A, TSFM, TUBA4A, TXN, UBE2G1, UBE2L3, UBE2M, VASP, VRK1, VSNL1, ZNF148, ZNF274

Column: gb-2003-4-7-r46-s4.xls-Terms_with_Genes_up_c_A549-Gene
Genes (93): ADD2, AHCY, ALAS1, ASNS, ATP5MC1, ATP6V1C1, BIRC5, BLM, C1QBP, CCNB1, CCND3, CCNG1, CCT3, CCT8, CDC123, CDC20, CDC6, CIITA, CKS1B, CKS2, DBI, DHFR, DLGAP5, DTYMK, ESPL1, FDXR, FEN1, FHL1, GDF15, GMPS, GSS, GTF2H2, H2AX, H4C3, HEXB, HRAS, HSD17B4, HSPA8, HSPE1, IDI1, INA, INPP4A, IPO5, KIF2C, KPNA2, LRPPRC, LSS, MCM2, MCM3, MCM7, MKI67, MRPL12, MRPL49, MTHFD1, NASP, NME1, NRAS, NRG1, NTHL1, NUDT1, NUP98, PCCB, PDXK, PGD, PIK3R4, POLR2G, PPID, PRKDC, PSMD14, RANBP1, RANGAP1, RARB, RFC3, RFX5, SC5D, SDHB, SERPINB8, SHMT1, SIX1, SLC25A11, SLC25A13, SMARCB1, SRSF3, TACC1, TCP1, TIMM17A, TK1, TKT, TOP2A, TRAP1, TUBG1, TYRO3, UBE2C

Column: gb-2003-4-7-r46-s4.xls-Terms_with_Genes_up_t_U118-Gene
Genes (87): ACTC1, AEBP1, AGER, AKR1A1, ALPL, APLP2, AQP1, BGN, C1R, CA7, CASR, CD70, CD81, CDK13, CDK2AP1, CHRNB3, CNBP, COL11A1, COL1A1, COL1A2, COL4A2, COL4A5, COL5A2, COL6A2, COL6A3, CRIP2, CRYAB, CSF2RA, DHRS2, DNM1, DRD3, ELN, ENPP1, FCGR3B, FUT4, GHR, GOLIM4, GPC1, GRIK5, GRM8, GSN, HLA-B, HLF, HOXA10, HOXB6, IFITM2, IGFBP3, KCNJ4, KMT2A, LIFR, LMNA, LSP1, LTBP2, LTC4S, METAP2, MFAP2, MFAP4, MGP, MT2A, NFKB2, NOVA1, NPC2, PDE1C, PDGFRB, PKD1, PPIB, PRMT2, PTGER3, PTHLH, PTN, PTPRS, PYCR1, RGS3, ROR1, S100A4, SERPINH1, SLC18A3, SORL1, SPARC, TCF4, TGFB3, TNC, TNXB, TRIM22, VCAM1, VCAN, ZIC1

Column: gb-2003-4-7-r46-s4.xls-Terms_with_Genes_up_t_A549-Gene
Genes (101): ABLIM1, ADM, AK3, AKAP13, ALDH2, ARID3A, ASS1, C4BPA, CA9, CAPZB, CD44, CDH1, CDH17, CDK10, CEACAM5, CEACAM6, CFD, CHD4, CIB1, COL17A1, COL1A1, CST3, DDR1, DSC2, DSP, ECM1, EFNA1, EPCAM, ERBB3, F5, FGB, FGG, GPX1, GPX3, GRB10, GSN, HLA-A, HLA-DRB1, HLA-E, HOXB5, IFIT3, IFITM2, IGFBP3, IGFBP7, IL32, IL4R, IRF9, ISG20, ITGB4, JUNB, KLF4, KRT17, LAMA3, LAMB3, LGALS3, LGALS4, MARK3, METAP2, MFAP5, MMP2, MSLN, MT1H, MUC1, MUC5AC, MUC5B, MXI1, NCOR2, NDRG1, OAS1, PLAUR, POLR2A, PRSS3, PXDN, RARRES1, RASSF7, RBMS1, RHOB, S100A2, S100P, SDC4, SELENOW, SEMA3B, SEMA4D, SERPINB5, SERPINF1, SFN, SLC6A8, SLPI, ST3GAL1, STX1A, TAGLN, TALDO1, TCN1, TEP1, TFF1, TRIM29, TSPAN8, TXNIP, VCAN, ZFP36, ZFP36L2
